Paper: PMC6247278
Source: Rummagene, which extracts columns of genes from supplementary tables. Genes are given as human symbols even where the study used another organism, and not in the table's order.

Column: 1414-431X-bjmbr-51-12-e7900.nxml--Cytokines
Caption: We observed three patterns of response to food restriction (Tables 1 and **2**)  Serum levels of cytokines (pg/mL) in freely fed high-carbohydrate diet (HCD) or food restricted high-carbohydrate diet (FR-HCD) mice for 56 daysFGF-basicGM-CSFIFN-γIL-1αIL-1-βIL-2IL-4IL-5IL-6IL-10IL-12IL-13IL-17IP-10KCMCP-1MIGMIP-αTNF-α
Genes (11): IL2, IL17A, IL13, CALCA, CXCL9, IL6, CXCL10, CCL2, IL5, IL10, IL4
